Paper: PMC5637104
Source: Rummagene, which extracts columns of genes from supplementary tables. Genes are given as human symbols even where the study used another organism, and not in the table's order.

Column: nutd201733a.nxml--Gene
Caption: of genes regulating enzyme activities of elongases and desaturases in response to obesity surgery (**Table 3**)  Expression of genes regulating fatty acids metabolism in subcutaneous adipose tissue in the Kuopio Obesity Surgery Study (KOBS, n=100)ELOVL1ELOVL3ELOVL5ELOVL6ELOVL7FADS1FADS2FADS3SCD
Genes (9): ELOVL7, ELOVL3, FADS2, FADS1, ELOVL5, ELOVL6, SCD, ELOVL1, FADS3
